Gene lists read by software from the paper's tables and supplementary files (Rummagene). Names were converted to human gene symbols, whatever the organism studied; row order is not kept.

Genes (6): DLAT, GAPDH, GLS, MTF1, PDHA1, PDHB
Column: fonc-12-1080985.nxml--GENE
Caption: transcription, quantitative real time PCR (qRT-PCR) was performed. The primer sequences were shown in **Table 1**  Primers used qRT-PCR detectionPDHAReversePDHBGLSMTF1DLATGAPDH

Paper: PMC9811388
